Paper: PMC9172636
Gene lists read by software from the paper's tables and supplementary files (Rummagene). Names were converted to human gene symbols, whatever the organism studied; row order is not kept.

Column: Table1.docx-0-Gene
Caption: Click here for additional data file
Genes (5): ORAI1, STIM1, ORAI3, ORAI2, STIM2

Column: fphar-13-795176.nxml--Gene
Caption: the ORAI/STIM family. No differences in ORAI/STIM expression were observed from the pairwise comparisons (**Table 4**)  Comparisons of ORAI/STIM expression in DLBCL patient samples. The p value and q value for each comparison are shownORAI1GCBABCORAI2ORAI3STIM1STIM2
Genes (6): ORAI2, ABCB6, STIM1, STIM2, ORAI1, ORAI3
